Paper: PMC6343270
Source: Rummagene, which extracts columns of genes from supplementary tables. Genes are given as human symbols even where the study used another organism, and not in the table's order.

Column: 13053_2018_102_MOESM1_ESM.xlsx-Tabelle1-Unnamed_3
Caption: gene (group K, for known mutation). These cases presented with a broad spectrum of **1**  Table S1. List of all 64 patients with known germline mutations = group K. With the exception of mutations in MUTYH, all mutations were in a heterozygous state. (XLSX 16 kb)
Genes (17): APC BMPR1A BRCA1 BRCA2 CDH1 EPCAM MLH1 MSH2 MSH6 MUTYH PMS2 POLE PTEN SDHB SMAD4 STK11 TP53

Column: 13053_2018_102_MOESM6_ESM.xlsx-Tabelle2-Supplementary_Table_S5_List_of_the_28_genes_with_more_than_3_variants_per_gene
Caption: 148 cancer panel genes, the number of additional germline variants detected was: zero in **6**  Table S5. List of the 28 genes with more than 3 variants per gene (XLSX 13 kb)
Genes (28): APC ATM AXIN1 BARD1 BMPR1A BUB1B CHEK2 DICER1 ERCC2 ERCC3 ERCC4 EXO1 EXT2 FANCI GALNT12 KIF1B MLH3 MSH6 MTOR PALB2 PALLD PMS2 POLD1 POLE PTCH1 RET TSC2 WRN

Column: 13053_2018_102_MOESM4_ESM.xlsx-Tabelle1-Supplementary_Table_S3_List_of_detected_deletions_duplications_with_a_size_of_14-65_bp_and_two_indels_encompassing_five_to_11_bp
Caption: Sanger sequencing in genes examined in both patient groups during routine diagnostics. These comprised 5**4**  Table S3. List of detected deletions/duplications with a size of 14–65 bp and two indels encompassing five to 11 bp (XLSX 11 kb)
Genes (8): APC BMPR1A MSH2 MSH6 PMS2 PTEN SMAD4 STK11

Column: 13053_2018_102_MOESM5_ESM.xlsx-192_Variants-Unnamed_4
Caption: A total of 192 additional germline variants in 86 genes matched the filter criteria: **5**  Table S4. List of the 192 additional variants that matched the filter criteria (variants in addition to a known germline mutation (group K) (A) or newly identified variants in patients with unknown cause (group U) (B)) (XLSX 30 kb)
Genes (85): ACVRL1 AIP ALK APC ATM AXIN1 AXIN2 BABAM1 BARD1 BMPR1A BRAF BRCA1 BRCC3 BRIP1 BUB1B CDH1 CDKN2C CHEK2 DDB2 DICER1 DIS3L2 EGFR ENG ERCC2 ERCC3 ERCC4 ERCC5 EXO1 EXT1 EXT2 FANCD2 FANCE FANCF FANCI FANCL FANCM FH GALNT12 GPC3 HNF1B KCNJ5 KIF1B MET MLH1 MLH3 MSH2 MSH3 MSH6 MTOR MUTYH NBN NF1 NSD1 PALB2 PALLD PDGFRA PIK3CA PMS1 PMS2 POLD1 POLD2 POLE POLE2 PRF1 PTCH1 PTEN RAD50 RAD51B RAD51C RET RHBDF2 RUNX1 SBDS SDHA SLX4 TMEM127 TSC1 TSC2 TSHR UIMC1 WRN WT1 XPC XRCC2 XRCC3
